Gene lists read by software from the paper's tables and supplementary files (Rummagene). Names were converted to human gene symbols, whatever the organism studied; row order is not kept.

Genes (691): AADAT, AANAT, ABAT, ABCB1, ABCG2, ABHD6, ACACA, ACACB, ACAD10, ACAD8, ACAD9, ACADM, ACADS, ACADSB, ACADVL, ACCS, ACLY, ACO1, ACO2, ACP3, ACP5, ACSM3, ACSS2, ADA, ADA2, ADAM17, ADAR, ADAT1, ADAT2, ADAT3, ADHFE1, ADK, ADO, ADPRM, ADSS2, AFMID, AGXT, AHCY, AIMP1, AIMP2, AKR1A1, AKR1B1, AKR1B10, AKR1C2, AKR7A2, ALB, ALDH18A1, ALDH1B1, ALDH2, ALDH3A2, ALDH4A1, ALDH5A1, ALDH7A1, ALDH9A1, ALKBH1, ALKBH2, ALKBH3, ALOXE3, ALPI, ALPK2, AMD1, AMDHD1, AMELX, AMPD2, ANG, ANKRD12, ANXA2, AOC3, AOX1, APCS, APEX1, APRT, AR, ARF1, ARG1, ARG2, ARHGAP27, ARHGDIA, ARID4B, ARIH1, ARMC1, ASMT, ASPH, ATIC, ATR, BBOX1, BCAT1, BCAT2, BCKDHA, BCKDHB, BCR, BDH1, BGN, BHMT, BLCAP, BLVRB, BMP4, BRIX1, BTD, C8G, CA14, CA2, CA4, CA5A, CA5B, CA6, CA7, CAB39, CACNA2D1, CALM1, CAPN2, CASP3, CASR, CAT, CCL2, CCL20, CCM2, CCNF, CD244, CD79A, CD79B, CDO1, CDS1, CDS2, CEBPB, CES3, CES5A, CFH, CHAT, CHGA, CHKA, CHKB, CHPT1, CIT, CNIH3, COL2A1, COMT, CPA6, CPB1, CPD, CPOX, CRAT, CRCP, CRH, CRP, CS, CSF2, CSN1S1, CSNK2A1, CSNK2A2, CSTB, CTDSP1, CTRB2, CTRC, CTSB, CTSH, CTSK, CUL1, CYCS, CYP1B1, CYP2C9, CYP2E1, D2HGDH, DAO, DAP, DARS1, DBH, DBT, DDC, DDIT3, DDX21, DDX39B, DECR1, DHODH, DHPS, DHTKD1, DLD, DLL1, DLST, DNMT3B, DRC8, DTX3L, DYNC1LI1, DYNC1LI2, EDN1, EDNRA, EEF1E1, EGFR, EGLN1, EGLN2, EGLN3, EIF4EBP1, EIF5A, ELSPBP1, EMP2, ENPP6, ENPP7, ENTPD4, EPHB4, EPO, EPRS1, ERF, ESR1, ETFB, ETNK1, EZR, F12, F2, F3, F8, F9, FBP1, FDX1, FGF2, FH, FLAD1, FLG, FST, G6PD, GAD1, GAD2, GCDH, GCG, GCH1, GCK, GCKR, GCSH, GDA, GH2, GJA5, GLS2, GLUD1, GLUD2, GLUL, GLYATL1, GMPR2, GMPS, GNMT, GOT1, GOT1L1, GOT2, GPD1, GPT, GPT2, GRIA1, GRIA2, GRIA3, GRIA4, GRIK1, GRIN2A, GRIN2B, GRIN2C, GRM3, GSK3B, GSR, GUSB, GYPE, H2BC21, HAAO, HACL1, HACL2, HAL, HAVCR1, HBA2, HBB, HGS, HIBADH, HIF1A, HIF1AN, HK2, HLCS, HMGA1, HMGA2, HMGB2, HMGCL, HMGCR, HMGXB4, HMOX1, HOXD13, HPD, HPRT1, HPSE, HPSE2, HPX, HRG, HS3ST3A1, HSP90AA1, HSPB1, HTR1A, HTR1B, HTR2C, HTR3A, IARS1, IARS2, ICAM1, ID1, IDH1, IDH2, IDH3A, IDH3B, IDH3G, IFNG, IL1B, IL4, IL4I1, IL6, IMPDH1, IMPDH2, INA, IREB2, IRF1, ITGB2, ITPA, JMJD6, KARS1, KCNE1, KCNJ2, KCNK9, KCNQ4, KDM1A, KDM2B, KDM3A, KDM4A, KDM4C, KDM7A, KHK, KITLG, KL, KLK5, KLKB1, KLRB1, KMO, KRAS, KRT3, KYAT1, KYAT3, KYNU, L2HGDH, LAP3, LARS1, LARS2, LAT2, LCN2, LDHA, LDHAL6A, LDHAL6B, LDHB, LDHC, LEP, LNPEP, LPA, LPO, LRRC8A, LSM6, LTF, LYRM4, LYST, LYZ, MADD, MAOA, MAOB, MAP2K3, MAP2K4, MAP2K6, MAP3K3, MAPK11, MAPK14, MAPK7, MAPK8, MBD2, MCCC1, MCCC2, MCL1, MCRIP2, MDH1, MDH2, MDM2, MDM4, ME2, MGMT, MIF, MIOX, MMP1, MMP9, MPG, MPO, MPST, MRPL4, MTAP, MTERF1, MTHFR, MTOR, NAA50, NAGA, NANOS2, NCF2, NFKB1, NFKBIA, NGF, NIT2, NKX2-1, NLGN4X, NMU, NNT, NOS2, NOTO, NPPA, NPPC, NPR1, NR0B1, NRDC, NT5C, NT5C1A, NT5C1B, NT5C2, NT5C3A, NT5E, NT5M, NTHL1, NUDT4, NUDT6, OAT, OAZ1, OCM, ODC1, OGDH, OGDHL, ONECUT3, OR4F3, OSM, OTC, OXA1L, OXGR1, OXSM, P3H1, P3H2, P4HA1, P4HA2, P4HA3, PAICS, PAM16, PAOX, PARP12, PC, PCCA, PCCB, PCK2, PCLAF, PCSK7, PCYT1A, PCYT1B, PDC, PDE4A, PDE5A, PDHX, PDP1, PEMT, PEPD, PFDN5, PFKFB1, PFKFB2, PFKFB3, PFKFB4, PFKL, PFKM, PFKP, PGA3, PGA5, PGAM1, PGC, PGD, PGLS, PHEX, PHF8, PHGDH, PHOSPHO1, PHOSPHO2, PHYH, PHYHD1, PKLR, PKM, PLA2G1B, PLA2G2A, PLAT, PLAU, PLCH1, PLCXD1, PLEKHA1, PLG, PLGLB1, PLOD1, PLOD2, PLOD3, PMF1, PMP2, PNKD, PNP, POSTN, PPAT, PPBP, PPIC, PPIF, PPM1A, PRB4, PRDM2, PRKAA2, PRKDC, PRL, PRODH, PROZ, PRPS1, PRPS2, PRTFDC1, PSAT1, PTAFR, PTGDR, PTGS1, PTGS2, PTH, PTHLH, PTPRG, PTS, PYGB, PYGL, PYGM, QDPR, QSOX1, RAB27A, RALA, RARS1, RBKS, RDH14, REG1A, REN, REXO2, RGN, RIDA, RNASE1, RNASE3, RNASEH1, RNH1, RNPEP, RPIA, RPL11, RPL37A, RPL8, RPL9, RPLP0, RPS6KB1, RTN4IP1, S100A12, S100A9, SAG, SAT1, SAT2, SAV1, SCAF8, SCCPDH, SDHB, SELP, SERPINA1, SERPINA10, SERPINA5, SERPINC1, SERPINE1, SERPINF2, SERPING1, SETD2, SGMS1, SGMS2, SH2D1A, SH3BGRL, SIAE, SIL1, SKP1, SLC13A2, SLC13A3, SLC13A5, SLC16A1, SLC16A10, SLC22A1, SLC22A10, SLC22A11, SLC22A12, SLC22A4, SLC22A6, SLC22A7, SLC22A8, SLC22A9, SLC25A1, SLC25A10, SLC25A11, SLC25A21, SLC26A5, SLC28A2, SLC28A3, SLC29A2, SLC29A3, SLC38A2, SLC3A1, SLC43A1, SLC43A2, SLC5A3, SLC5A6, SLC6A14, SLC6A15, SLC6A18, SLC6A19, SLC6A4, SLC7A2, SLC7A5, SLC7A6, SLC7A8, SLC7A9, SLCO2B1, SLIT1, SLURP1, SMO, SMOX, SMPD1, SMPD2, SMPD3, SMS, SND1, SNRPB, SNRPD3, SNU13, SOCS3, SORD, SPP1, SPX, SRC, SRM, SRR, SSRP1, SST, ST8SIA2, ST8SIA4, STEAP3, STRADA, SUCLA2, SUCLG1, SUCNR1, SULT1A1, SULT4A1, SUPT16H, SUPT20H, SYMPK, SYNM, TAC1, TADA2A, TALDO1, TAT, TDP1, TEAD2, TGM1, TGM2, TH, THTPA, TKT, TMEM37, TMLHE, TNFSF10, TNFSF13B, TOP1, TP53, TP63, TP73, TPH1, TPH2, TRH, TRIT1, TRPM4, TRPV1, TRPV5, TSTD1, TTR, TYMP, TYW5, UBA52, UCK2, UMPS, UNG, UROC1, VDR, VEGFA, VHL, XDH, YARS1, YWHAH, ZNHIT2
Column: 41598_2023_34132_MOESM1_ESM.csv--Label
Caption: Supplementary Information

Paper: PMC10133320
